Paper: PMC5681448
Source: Rummagene, which extracts columns of genes from supplementary tables. Genes are given as human symbols even where the study used another organism, and not in the table's order.

Column: NIHMS872882-supplement-3.docx-2-Target_genes
Genes (8): ELK1 FOS GAPDH KDM6A KDM6B PPIA PRKCB RASGRP3

Column: NIHMS872882-supplement-4.xlsx-Sheet1-Supplementary_Table_5_Genes_downregulated_and_upregulated_by_KDM6B_knockdown_in_MM_1S_cells
Genes (2148): AAAS AAK1 AARS1 AASDH AASS ABCA1 ABCA3 ABCC4 ABCC5 ABCD2 ABCG1 ABHD10 ABHD15 ABHD17C ABHD4 ABHD6 ABI2 ABTB2 ACAP2 ACBD5 ACO1 ACOX3 ACSL1 ACTMAP ACTN1 ACVR2B ADA ADA2 ADAM10 ADAM11 ADAM15 ADAM22 ADAM9 ADAMTS15 ADAMTS17 ADAMTS19 ADAMTS3 ADAMTS6 ADCY1 ADD2 ADGRA3 ADGRE2 ADGRL1 ADM2 ADPRH AFDN AFG2B AGFG2 AGK AGRN AHCYL2 AHDC1 AHNAK AIM2 AJM1 AK4 AKAP11 AKAP19 AKAP6 AKAP7 AKIRIN1 ALCAM ALDH18A1 ALDH1L1 ALDH1L2 ALDH4A1 ALDH5A1 ALG10B ALMS1 ALOX5AP ALPK1 AMIGO1 AMMECR1 AMOT AMPD1 AMPD2 AMPH ANAPC13 ANK3 ANKH ANKRD16 ANKRD27 ANKRD34A ANKRD34B ANKRD40 ANKRD44 ANKRD46 ANKRD6 ANKS3 ANKS6 ANO10 ANO4 ANO8 ANP32E ANTXR1 ANXA2R ANXA3 AP1AR AP1G1 AP1M1 AP3M1 AP3S2 APBA2 APBB1IP APBB2 APLN APOBEC3H APOL3 APPBP2 AQP3 ARF3 ARFGAP3 ARHGAP17 ARHGAP23 ARHGAP27 ARHGAP31 ARHGAP32 ARHGEF11 ARHGEF19 ARHGEF3 ARHGEF38 ARHGEF9 ARID3B ARID4A ARK2C ARL15 ARL3 ARL6IP5 ARL6IP6 ARLN ARMC10 ARMC2 ARRDC4 ASAP1 ASB16 ASIC1 ASPM ASS1 ASXL3 ATF6B ATF7IP ATG13 ATG9A ATN1 ATOSA ATOSB ATP10B ATP11A ATP2B4 ATP6V0A1 ATP6V0D1 ATP6V1B2 ATP6V1C2 ATP6V1H ATP7B ATP8A1 ATP8A2 ATRNL1 ATXN7 AZGP1 B3GNT2 B3GNT9 BACH2 BAG2 BAIAP3 BANF1 BATF3 BAZ2A BAZ2B BBC3 BBS10 BCKDK BCL11A BCL3 BCL7C BCORL1 BFSP2 BHLHE40 BICD2 BIN1 BIRC3 BKGD BLMH BLOC1S2 BLTP2 BLTP3A BLTP3B BMAL1 BMAL2 BMPR1B BMPR2 BPNT2 BRD3OS BRI3BP BROX BRWD3 BTBD7 BTD BTG3 BTN3A3 C11orf24 C11orf96 C12orf76 C19orf38 C1orf115 C1orf198 C1orf226 C1orf54 C1orf56 C21orf91 C2CD2 C2orf69 C3AR1 C3orf52 C4orf46 C5orf63 CA2 CABLES1 CACHD1 CACNA2D1 CACNB1 CACNB3 CADPS2 CALCRL CALHM2 CALHM5 CALM3 CAMK1D CAMK2D CAMKK1 CAND1 CAPN2 CAPZB CARD6 CARM1 CASKIN2 CASP4 CBFA2T3 CBFB CBLB CBR1 CBR3 CBR4 CBS CBX2 CBX4 CBX6 CBX7 CCDC112 CCDC136 CCDC141 CCDC142 CCDC159 CCDC39 CCDC50 CCDC61 CCDC74B CCDC85C CCDC88A CCL5 CCN2 CCNB3 CCNDBP1 CCNE2 CCNG2 CCNJ CCNYL1 CCR10 CCSAP CD200 CD244 CD38 CD53 CD6 CD83 CD86 CDC37L1 CDC42 CDC42BPG CDC42EP2 CDC42EP4 CDC42SE2 CDCA7 CDCA8 CDH15 CDK2AP1 CDK6 CDK8 CDKN2B CDS1 CDYL2 CEACAM1 CEBPB CELF1 CELSR1 CEND1 CENPE CENPT CEP120 CEP170 CEP19 CEP290 CEP55 CEP76 CERCAM CERK CERS6 CES2 CES3 CETN3 CFAP36 CFD CFH CFL2 CGGBP1 CHAC1 CHEK2 CHI3L2 CHIC1 CHML CHMP1A CHN1 CHN2 CHRM3 CHRNA1 CHRNA5 CHST2 CHSY3 CHUK CHURC1 CIAO2A CISD3 CLCN2 CLCN4 CLDN10 CLDND1 CLEC7A CLIC5 CLN3 CLN8 CLOCK CMBL CMTM8 CMTR2 CNEP1R1 CNKSR1 CNKSR2 CNNM2 CNOT12 CNOT6 CNOT6L CNOT9 CNR1 CNTN1 CNTN5 CNTNAP2 COBL COL24A1 COL4A5 COL5A1 COL6A6 COL9A2 COLGALT1 COLGALT2 COMMD7 COPS3 COQ2 CORO1B COX10 COX18 COX6B2 CPD CPEB3 CPEB4 CPED1 CPNE2 CPNE8 CPS1 CPT1A CRACD CRACR2A CRADD CRAT CRB3 CREB3L2 CRHBP CRIM1 CRIP3 CRISP3 CRMP1 CRTAP CRTC1 CRTC3 CSNK1G3 CSRNP1 CTNNA1 CTNNA3 CTNND2 CTSO CTSS CTSZ CTTN CTXN1 CUBN CUL5 CUTC CXCL10 CXCL16 CXCR3 CXXC4 CXXC5 CYB561 CYB561A3 CYB5D2 CYB5R4 CYP2U1 CYP4V2 CYRIA CYTH4 DAB2 DAPK1 DBN1 DCAF10 DCAF16 DCAF17 DCAF4 DCBLD1 DCLK2 DCTN4 DCUN1D4 DDAH1 DDAH2 DDHD2 DDIT4L DDN DDR2 DDX10 DDX49 DDX51 DDX60L DEAF1 DEGS1 DENND11 DENND2D DENND3 DEPDC1 DEPDC1B DERL2 DFFB DGAT2 DGCR2 DGLUCY DGUOK DHRS12 DHRSX DHX34 DHX40 DHX57 DHX58 DIAPH3 DICER1 DIP2B DIP2C DIRAS2 DISC1 DISP3 DKK1 DLL4 DMC1 DMRT2 DMTF1 DNAH1 DNAJB4 DNAJC13 DNAJC18 DNAJC3 DNAJC6 DNASE1 DNASE1L1 DOCK10 DOCK11 DOCK4 DOK3 DOK5 DOLK DPYD DPYSL3 DSTYK DTNA DTX3L DTYMK DUSP1 DUSP10 DUSP14 DUSP2 DUSP5 DUSP7 DUSP8 DYNC1LI1 DYNC1LI2 DYNC2I1 DYNLL2 DYRK1B DZANK1 E2F7 ECE2 ECI2 EDC3 EDEM3 EEF1A1 EEF2K EEIG1 EEIG2 EFNA3 EFNA4 EFNA5 EFNB1 EFNB2 EGR1 EGR2 EHBP1 EHD3 EIF2D EIF4E3 EIF4EBP1 EIF4EBP2 EIF5A2 EIPR1 ELF4 ELK1 ELK4 ELL2 ELMOD1 ELOA ELOVL7 ELP2 EMD EMID1 EMP2 ENAH ENAM ENO3 ENPP1 ENPP2 ENPP4 ENTPD4 ENTPD7 ENTREP1 ENTREP2 ENTREP3 EPB41L4B EPHA5 EPM2A EPN2 EPOP EPOR ERAP1 ERAP2 ERBB2 ERFE ERI1 ERICH3 ERLIN1 ERMAP ERMP1 ERP44 ESRP1 ESRRG ESYT1 ETFBKMT ETS1 ETV1 ETV2 ETV5 EVC EXTL2 F12 F2RL3 FAABTP FAAP100 FADS1 FADS2 FADS3 FAH FAM110B FAM111A FAM117B FAM124A FAM135A FAM13B FAM161A FAM162A FAM168A FAM174B FAM20B FAM216A FAM217B FAM32A FAM3A FAM47E-STBD1 FAM53B FAM78A FANCE FAR2 FASN FASTKD5 FBN1 FBN2 FBP1 FBXL5 FBXO25 FBXO31 FBXO33 FBXO34 FBXO41 FBXO6 FBXO8 FBXW9 FCHSD2 FCRL5 FCRL6 FCRLA FERMT1 FEZ2 FEZF1 FGF2 FGFR1 FGFR4 FICD FIG4 FIGN FIZ1 FJX1 FKBP11 FLNA FLNB FLRT3 FMN1 FMO4 FN1 FNBP1 FOS FOSB FOSL2 FOXK1 FOXK2 FOXP2 FREM2 FRMD3 FRMD4B FRMD6 FRRS1 FSD2 FURIN FUZ FYCO1 FZD4 FZD5 GAB2 GAB3 GABARAPL1 GABPB2 GABRB2 GALE GALK1 GALNT1 GALNT14 GALNT18 GALNT2 GALNT3 GAN GANC GAREM1 GARIN2 GARNL3 GAS1 GAS2L1 GAS7 GATAD1 GATB GBP1 GBP4 GBP6 GCH1 GCLM GCNT1 GCNT2 GCSAM GDA GDAP1 GDF11 GEMIN5 GET3 GFPT1 GGACT GID4 GINS1 GINS2 GIPC1 GIPC2 GIT1 GJA1 GLB1L GLB1L3 GLCE GLI3 GLIPR1 GLIS2 GLMP GLT8D2 GLYCTK GLYR1 GMCL1 GMDS GMEB2 GMFB GNA12 GNA13 GNAI1 GNAL GNAZ GNG5 GNPNAT1 GOLGA7 GOLGB1 GPATCH11 GPD1L GPD2 GPNMB GPR174 GPR180 GPR37 GPR63 GPS2 GPT2 GRAMD1C GRAMD4 GRHL1 GRHL3 GRINA GRK3 GRK4 GRK5 GSDMB GSDMC GSDME GSKIP GTF2A1 GTF2E2 GXYLT1 GYPC H2AC6 HABP4 HAS3 HAUS6 HAUS8 HBB HBD HBEGF HCFC2 HCN3 HDAC4 HDAC9 HDDC2 HECW1 HELB HEMGN HERC3 HES1 HES7 HEXIM1 HEYL HIC1 HID1 HIF1AN HIP1 HIPK1 HIVEP2 HK1 HK2 HLA-DMA HLA-DMB HLA-DPA1 HLA-DPB1 HLA-DRA HLA-DRB1 HLA-DRB5 HLF HMGA2 HMGCS1 HMOX1 HNF1B HNF4G HOMER2 HOPX HOXA1 HPS1 HRAS HRH2 HS1BP3 HS3ST1 HS6ST2 HSD11B2 HSD17B7 HSDL1 HSPA12A HSPA4L HYAL2 ICA1L ICAM1 ICAM5 ICOSLG ID2 IER5L IFFO2 IFI44 IFI6 IFIT1 IFIT3 IFIT5 IFT70A IGF1 IGF1R IGF2BP2 IGFBP3 IGFBP7 IGSF11 IGSF3 IGSF9 IL15 IL17D IL1RAP IL21R IL27RA IL2RG IL4I1 ILDR1 ILDR2 ILRUN IMPDH1 INKA1 INKA2 INPP4B INPP5F INSIG1 INTS10 INVS IPMK IPO4 IQGAP2 IQSEC1 IQSEC2 IRAK2 IRS1 IRS2 IRX5 ISOC2 ITGA8 ITPR1 ITPRIP JADE2 JADE3 JAG1 JAG2 JAK3 JAKMIP1 JAZF1 JKAMP JMJD6 JMJD7-PLA2G4B JMY JPH1 JUN KANK1 KANSL1 KAT6A KATNB1 KAZN KBTBD4 KBTBD6 KCNA3 KCNH2 KCNN3 KCNQ1 KCNQ3 KCNS1 KCTD17 KCTD9 KDELR2 KDF1 KDM1B KDM6B KDM7A KHDC1 KHK KIAA0040 KIAA0232 KIAA0513 KIAA1217 KIAA1549 KIAA1549L KIAA1958 KIF11 KIF13A KIF18B KIF21A KIF3C KIF9 KIFAP3 KIFC3 KLC4 KLF11 KLF2 KLF9 KLHL18 KLHL22 KLHL26 KLHL27 KLHL3 KLHL42 KLHL8 KMO KMT2A KPNA1 KPNA3 KRCC1 KYAT1 L3MBTL4 LACTB LAGE3 LAMA2 LAMC1 LAMP1 LANCL1 LAPTM4A LARP1B LARP4B LATS2 LCE1E LCP2 LDAH LDLRAD4 LEF1 LEFTY2 LENG1 LENG9 LGALS3 LGALSL LGMN LHFPL2 LILRB4 LIMA1 LIMD2 LIPE LITAF LMBR1L LMBRD1 LMNB1 LMNTD2 LMO4 LMO7 LNPK LONRF1 LOXL4 LPAR2 LPGAT1 LPP LRATD2 LRFN1 LRFN4 LRP3 LRP6 LRP8 LRRC14B LRRC28 LRRC45 LRRC8B LRRC8D LRTOMT LSAMP LSM11 LTBP1 LTBP4 LUC7L3 LURAP1L LUZP1 LY6E LZTS2 MACROD1 MACROD2 MAD2L1BP MAGEH1 MAGI1 MAML2 MAMLD1 MAN1C1 MAN2A2 MANBA MAP2 MAP2K4 MAP2K5 MAP2K6 MAP3K11 MAP3K14 MAP3K19 MAP3K20 MAP3K21 MAP3K4 MAP3K5 MAP4K4 MAP4K5 MAP7D3 MAPK6 MAPK8 MAPKAPK2 MAPT MARCKSL1 MARF1 MARVELD1 MARVELD3 MAST3 MATCAP2 MBD5 MBLAC2 MBNL3 MBOAT1 MCIDAS MCOLN1 MCTP1 MCTP2 MCU MCUB MDH1 MED12L MED13 MED18 MED20 MED26 MED27 MESP1 MEST MET METRNL METTL18 METTL25B MEX3C MFF MFN1 MFSD2A MFSD8 MGAM MGARP MGAT5 MGLL MGME1 MIB1 MIB2 MICA MICAL2 MID2 MIGA2 MINAR1 MINDY2 MIPEP MIS18A MITF MKNK1 MKX MLST8 MLYCD MME MMP24OS MMRN1 MNMIP1 MNS1 MOB2 MOB3B MON1A MORC1 MORC4 MORN2 MOSPD1 MPPE1 MPZL3 MR1 MREG MRFAP1 MRM1 MRPL11 MRPL21 MRPL42 MSC MSH3 MSI2 MST1 MTCL1 MTFR1 MTHFD1L MTM1 MTMR10 MTMR9 MTNAP1 MTOR MTRF1 MTTP MTX3 MVP MX1 MX2 MXI1 MXRA7 MYB MYCN MYH15 MYLK MYLK2 MYO18A MYO1B MYO1C MYO5A MYO5C MYO9A MYRIP N4BP2 N4BP2L1 NAAA NAB2 NABP1 NADK2 NAF1 NAGPA NAIF1 NAPEPLD NAV2 NCALD NCF4 NCK1 NCKAP5 NCMAP NCOA1 NDNF NDRG1 NDRG3 NDUFC1 NDUFV2 NEBL NECAB3 NEDD4 NEDD4L NEDD9 NEGR1 NES NETO2 NEU3 NEURL1 NEUROG2 NF2 NFKB1 NFRKB NFU1 NFXL1 NHERF2 NHLRC4 NIBAN2 NICN1 NINJ1 NIPSNAP3A NIPSNAP3B NKAIN2 NKD2 NLK NLRP2 NLRP7 NME6 NMI NOD2 NOG NOL4L NOTCH1 NPC1 NPR2 NPTN NQO1 NR1D1 NR1D2 NR2F2 NR6A1 NRCAM NREP NRP2 NRROS NSMAF NSUN4 NT5C3B NT5DC3 NTHL1 NTRK3 NUAK1 NUB1 NUDT11 NUDT12 NUDT17 NUDT18 NUDT19 NUF2 NUFIP1 NUP43 NUP50 NUP62CL NXPE3 OAS1 OBI1 ODAPH ODF2L OFD1 OLIG2 OMA1 OPA3 OR4C6 ORAI1 ORC2 OSBPL2 OSBPL5 OSBPL6 OSGIN2 OSTM1 OTOGL OTUD3 OTUD4 OTUD6B OTULINL OXSR1 P2RX4 P2RY10 P3H4 PACSIN3 PAFAH1B1 PAIP2B PAK2 PALS1 PAM PAN2 PAOX PAQR4 PARM1 PARP12 PARP14 PARP16 PARP2 PARP8 PARP9 PARPBP PATJ PAXX PBX3 PC PCBP4 PCDH1 PCED1B PCLAF PCLO PCOLCE2 PCTP PCYOX1 PDCD1 PDCD1LG2 PDCD7 PDE12 PDE4A PDE4D PDE4DIP PDGFB PDGFD PDGFRL PDIA2 PDIK1L PDLIM2 PDLIM3 PDSS1 PDZD8 PDZRN4 PEAK1 PELI1 PELI3 PER1 PEX10 PEX12 PEX19 PEX5 PFKFB3 PFN2 PGAM5 PGBD1 PGM2 PGM2L1 PHACTR1 PHACTR2 PHAX PHETA1 PHF11 PHKA1 PHLDA1 PHLDB3 PHLPP2 PHTF1 PIAS3 PIGA PIGG PIGN PIGV PIGX PIK3AP1 PIK3C2B PIK3R2 PIM1 PIP4K2C PIP4P2 PIP5K1C PIP5KL1 PITPNA PITPNM2 PKD1 PKIA PKNOX1 PLA2G4A PLA2G6 PLAAT4 PLAC8 PLCB3 PLCD3 PLCE1 PLCL1 PLD2 PLD6 PLEKHA6 PLEKHB1 PLEKHB2 PLEKHG4 PLEKHG5 PLEKHG7 PLEKHO2 PLGRKT PLK3 PLPP1 PLPP5 PLPPR1 PLXNA1 PLXNA2 PLXNB1 PLXNC1 PLXND1 PMAIP1 PMEL PMEPA1 PNO1 PNOC PNRC1 POC1A PODXL POFUT1 POGLUT2 POLI POLR1E POLR1F POLR1G POLR2A POLR2K POLR2M POLR3B POLR3G POLR3K POMGNT2 POMK POMT2 PON1 POPDC1 POU2AF3 POU2F2 POU3F1 POU4F1 PPARA PPARGC1A PPARGC1B PPFIA3 PPFIBP1 PPIL3 PPM1F PPP1R11 PPP1R12A PPP1R12B PPP1R13B PPP1R3B PPP2R1B PPP3CC PRADC1 PRAG1 PRAME PRC1 PRDM13 PRDM5 PRELID3A PRICKLE1 PRKAB1 PRKAB2 PRKACA PRKAG2 PRKAR2B PRKCB PRKD2 PRNP PRORP PRR11 PRR14L PRR15 PRR7 PRRG2 PRRG4 PRRT3 PRXL2B PSAT1 PSMB2 PSMB5 PTDSS2 PTGER4 PTGR3 PTP4A2 PTP4A3 PTPN13 PTPN14 PTPN22 PTPN3 PTPRD PTPRE PTPRF PURA PUS7 PWWP2B PXK PXYLP1 PYCR1 PYROXD2 QNG1 QTMAN R3HDM2 RAB11FIP1 RAB11FIP2 RAB11FIP4 RAB11FIP5 RAB1A RAB20 RAB26 RAB2A RAB30 RAB3A RAB3D RAB4A RAB5B RABEPK RABL6 RAC1 RAC3 RAD18 RALGDS RALGPS2 RANBP1 RANBP17 RANGRF RAP1GAP2 RAPGEF2 RARG RASA2 RASA3 RASAL2 RASGEF1B RASGRP3 RASSF2 RASSF3 RASSF4 RASSF6 RB1CC1 RBBP5 RBBP9 RBCK1 RBM15 RBM15B RBM18 RBM23 RBM28 RBM3 RBM47 RBSN RCSD1 RDH10 RDH13 RECQL REL RELL2 RELN RENBP REST RETREG3 RETSAT REV3L REXO4 RFTN1 RFWD3 RFX3 RGCC RGL1 RGMB RGS1 RGS10 RGS13 RGS16 RGS19 RGS2 RHOA RHOB RHOBTB2 RHPN2 RIC1 RIC3 RICTOR RIGI RILP RIN3 RIOK2 RMI2 RMND5B RND3 RNF103 RNF125 RNF141 RNF144A RNF144B RNF146 RNF149 RNF170 RNF183 RNF208 RNF215 RNF216 RNF24 RNF26 RNF43 ROCK1 ROCK2 ROR1 RPGRIP1L RPIA RPL37 RPP40 RPS6KA2 RPS6KA3 RPS6KA4 RPS6KA6 RPS6KL1 RRN3 RRP1B RRP9 RSPH4A RSRP1 RTN2 RTN4IP1 RTP4 RUFY4 RYK S1PR2 SACK1D SACK1G SACS SAMD10 SAMD12 SAMD4A SAMD4B SAMD8 SARM1 SASH3 SAT1 SATB1 SAV1 SAXO6 SBF2 SCAMP1 SCAMP5 SCARB1 SCIN SCML2 SCML4 SCN3A SCN5A SCNN1G SCRN1 SDF2 SEC23A SEC24D SEC63 SELENON SELENOP SELL SEMA3A SEMA3G SEMA4B SEMA4C SENP1 SERAC1 SERINC1 SERINC5 SERPINE2 SERPINI1 SETD1B SETD7 SETD9 SFMBT2 SFT2D1 SFXN1 SGK1 SH2B3 SH2D5 SH3BGR SH3BP5 SH3GL1 SH3KBP1 SH3PXD2A SHLD1 SHOC2 SHTN1 SIAE SIDT2 SIPA1L2 SIX1 SKAP2 SKI SLA SLAMF6 SLC10A3 SLC11A2 SLC12A2 SLC15A2 SLC15A3 SLC15A4 SLC16A14 SLC16A6 SLC16A9 SLC17A9 SLC18B1 SLC19A2 SLC22A31 SLC23A2 SLC24A1 SLC25A17 SLC25A19 SLC25A22 SLC25A24 SLC25A30 SLC25A32 SLC25A35 SLC25A40 SLC25A44 SLC25A51 SLC26A11 SLC27A1 SLC27A2 SLC27A4 SLC2A1 SLC2A12 SLC2A3 SLC30A4 SLC35A5 SLC35F2 SLC35G1 SLC35H1 SLC36A1 SLC36A4 SLC37A1 SLC37A3 SLC38A12 SLC38A6 SLC38A7 SLC39A10 SLC39A14 SLC39A6 SLC40A1 SLC41A1 SLC41A2 SLC41A3 SLC45A4 SLC47A1 SLC4A11 SLC4A4 SLC4A7 SLC5A1 SLC5A6 SLC60A1 SLC66A1 SLC66A2 SLC68A1 SLC6A6 SLC6A9 SLC71A1 SLC7A11 SLC7A2 SLC9A7 SLC9A8 SLC9A9 SLCO3A1 SLCO4A1 SLF2 SLFN5 SLIT3 SLITRK5 SLK SLX4 SMAD1 SMAD5 SMAGP SMARCA2 SMG9 SMIM14 SMIM29 SMIM30 SMKR1 SMOX SMPD3 SMURF2 SNAI3 SNAPC1 SNAPC2 SNCAIP SNPH SNTB1 SNX12 SNX16 SNX20 SNX32 SNX8 SOAT2 SOCS7 SORD SORL1 SORT1 SOWAHD SOX11 SOX2 SP140 SPACA9 SPAG6 SPAST SPATA13 SPATA6L SPHK2 SPI1 SPIN4 SPINDOC SPINK2 SPINK5 SPN SPNS2 SPRED1 SPRED2 SPRING1 SPRY1 SPSB1 SPTB SPTLC2 SPTLC3 SRBD1 SSBP3 SSBP4 SSH1 ST3GAL4 ST3GAL5 ST3GAL6 ST6GAL1 ST6GALNAC6 ST8SIA4 STAM STAMBP STAP1 STAP2 STARD3NL STEAP1 STEAP3 STEEP1 STK33 STK39 STK4 STOM STUB1 STX16 STX17 STX2 STX6 STXBP1 STYX SUDS3 SULF1 SULT1A1 SUMF1 SUMO1 SUZ12 SYCP3 SYDE2 SYNGAP1 SYNM SYNPO SYNPO2L SYP SZRD1 TAF13 TAF4B TAF6 TANC1 TAPBPL TARS3 TAS1R3 TASL TBC1D13 TBC1D2 TBC1D20 TBC1D24 TBC1D30 TBC1D5 TBC1D8 TBC1D9 TBCCD1 TBCD TBCK TBPL1 TBXAS1 TCAF2 TCEA2 TCEANC TCF4 TEAD3 TECPR2 TECTA TENT5A TERT TESC TESMIN TESPA1 TET2 TET3 TEX14 TEX261 TEX9 TFB1M TFEC TFG TGFB1 TGFBR1 TGFBR2 TGFBR3 TGFBRAP1 THAP3 THAP5 THEM4 THEMIS THNSL1 THNSL2 THSD4 THSD7B TIAM1 TIGD2 TIGIT TJP1 TLCD1 TLCD3A TLCD5 TLE1 TLNRD1 TLR1 TLR3 TLR4 TLR6 TMC4 TMED8 TMEM106B TMEM116 TMEM120B TMEM121 TMEM121B TMEM125 TMEM132E TMEM143 TMEM144 TMEM150A TMEM154 TMEM167A TMEM167B TMEM168 TMEM170A TMEM181 TMEM184B TMEM187 TMEM201 TMEM229B TMEM250 TMEM254 TMEM255A TMEM38B TMEM41A TMEM42 TMEM45A TMEM52 TMEM63C TMEM9B TMOD1 TMPRSS15 TMTC2 TMX3 TNFRSF10D TNFRSF17 TNFRSF1B TNFSF10 TNFSF13 TNIK TNIP2 TNKS2 TNRC6C TOB2 TOMM34 TOP1MT TOX TOX2 TP53I11 TP53I13 TPD52L1 TPMT TPRG1 TPRG1L TPST1 TPST2 TRAF1 TRAF3IP2 TRAFD1 TRAK1 TRAK2 TRANK1 TRAPPC1 TREX1 TRIB1 TRIM14 TRIM22 TRIM25 TRIM3 TRIM36 TRIM41 TRIM5 TRIM66 TRIP4 TRMT10A TRPM8 TRPS1 TRPV2 TRPV3 TSC1 TSC2 TSC22D3 TSEN2 TSKU TSLIG3A TSLIG3B TSPAN14 TSPAN33 TSPAN5 TSPOAP1 TSPYL1 TSPYL2 TSPYL4 TTC12 TTC32 TTC39C TTC8 TTC9 TTN TTYH2 TUBA1A TUBB2B TUBB4A TUFT1 TULP3 TULP4 TUT4 TWF2 TWIST1 TWSG1 TXLNA TXLNB TYRO3 UBA7 UBAC1 UBASH3B UBE2E2 UBE2Q2 UBE2QL1 UBFD1 UBIAD1 UBL3 UBQLN2 UBR3 UBTD1 UBXN11 UBXN8 UEVLD UGDH UGT3A2 UGT8 ULK4 UNC13C UPF3B UPP1 UQCC2 UQCC4 UQCRFS1 URB2 URI1 USP1 USP11 USP12 USP13 USP14 USP3 USP38 USP40 USP46 USP6NL UXS1 VAMP3 VAPA VAT1 VAV2 VCAN VCL VDR VEGFA VEGFC VEPH1 VGLL4 VMA21 VMA22 VNN2 VPS13B VPS26A VRK1 VSIR VWA7 VWCE VWDE WARS2 WASF3 WASHC4 WBP1L WBP4 WDCP WDR11 WDR17 WDR3 WDR31 WDR37 WDR54 WDR64 WDR97 WHAMM WLS WSB1 WSB2 WWC2 WWC3 WWTR1 XCR1 XPO4 XTBD1 XYLB XYLT2 YAF2 YIPF6 ZBED6 ZBED8L ZBTB12 ZBTB42 ZBTB45 ZBTB49 ZBTB6 ZBTB7C ZBTB9 ZC3H12C ZDHHC14 ZDHHC16 ZDHHC20 ZDHHC4 ZDHHC9 ZER1 ZFP1 ZFP62 ZFP64 ZFP91 ZFYVE28 ZFYVE9 ZHX3 ZKSCAN1 ZKSCAN2 ZMAT5 ZMIZ1 ZMYM1 ZMYND11 ZMYND12 ZNF12 ZNF174 ZNF197 ZNF213 ZNF215 ZNF226 ZNF227 ZNF232 ZNF266 ZNF28 ZNF280B ZNF318 ZNF324B ZNF425 ZNF426 ZNF467 ZNF496 ZNF521 ZNF544 ZNF561 ZNF562 ZNF572 ZNF587B ZNF608 ZNF611 ZNF652 ZNF671 ZNF681 ZNF696 ZNF704 ZNF736 ZNF778 ZNF784 ZNF786 ZNF827 ZNRF3 ZP1 ZSWIM4 ZSWIM6 ZYG11B
